Paper: PMC9201533
Gene lists read by software from the paper's tables and supplementary files (Rummagene). Names were converted to human gene symbols, whatever the organism studied; row order is not kept.

Column: main.nxml--Expression_level
Caption: The mRNAs and lncRNAs with most significant changes in expression levels were shown in **Table 1**  Top 10 differentially expressed mRNAs between osteo-differentiated DPSCs and non-differentiated DPSCsupFKBP5DIO2TIMP4MAOAdownTGFBIITGA11VLDLRPSAT1
Genes (8): DIO2 FKBP5 ITGA11 MAOA PSAT1 TGFBI TIMP4 VLDLR

Column: mmc2.xlsx-1-Gene_Symbol
Caption: Multimedia component 2
Genes (266): AARS1 ABCA6 ABCA8 ABCA9 ACAT2 ADAM19 ADAMTS5 ADAMTS6 ADH1B AFF3 AJUBA AK4 ALCAM ALDH1L2 AMPH ANO1 ANO3 ANPEP AOX1 APOD ARHGAP18 ARHGEF2 ARMC8 ASNS BAMBI BCL2L1 BGN BNIP3 BRIP1 C18orf54 CADM1 CAMK1D CCNA2 CDH2 CDH6 CEMIP2 CFH CHEK1 CIART CKS2 CLDN1 CLSTN2 CORIN CPPED1 CSRP2 CTHRC1 CXCL1 CXCL8 CYFIP2 CYP39A1 DCLK2 DHCR24 DHRS3 DIAPH1 DIO2 DKK1 DNAJB4 DSN1 DUSP5 EFEMP1 EGLN1 EMP1 ENDOD1 ETV1 EVI2B EXT1 FAM180A FAT1 FBLN1 FBN1 FBXO32 FKBP5 FLVCR2 FMO3 FMOD FNDC1 FOXM1 FRMD4A FRZB FST GCNT1 GIPC2 GK GLUL GPM6B GPNMB GPX3 GXYLT2 H2AC17 H2AC4 H2AC8 H2BC14 H3C12 H3C13 H3C15 H3C2 H3C7 H4C3 H4C4 H4C6 HACD4 HIPK2 HMCN1 HSD17B14 IARS1 IFI44L IFI6 INA INSC IRAK3 IRAK4 ITGA10 ITGA11 ITGA8 IVNS1ABP JAM2 JMY KAT2B KCTD16 KDM3A KIT KLF6 KRTAP1-1 KRTAP1-5 LBH LDLR LEPR LIF LMNB1 LPCAT3 LRRC15 LRRC8B MAOA MAP3K5 MBOAT1 MCM6 MFAP4 MGME1 MLKL MMD MMP19 MOXD1 MSC MT1A MT1B MT1E MT1G MT1H MT1M MT1X MT2A MTFR2 MTHFD1 MTHFD2 NAV2 NDRG1 NIBAN1 NNMT NRG1 OAS2 OAS3 OGDH OIP5 OMD OXCT1 P4HA1 P4HA2 PCDH9 PCK2 PDE1C PDK1 PER3 PGAM4 PGM2L1 PHGDH PHKA1 PIP PLAT PLOD1 PLOD2 POSTN PPP1R3C PRDM1 PRKG1 PROS1 PRUNE2 PSAT1 PTGER2 PTGFR PTGS1 QSOX1 RAB27B RASL11A RASSF2 RBMS3 RDH10 RGS17 RGS5 RNF115 RNF122 RNF157 SAMHD1 SAP30 SCD SCUBE3 SERPINE2 SFRP4 SH3PXD2B SHC4 SKIL SLC16A12 SLC1A5 SLC20A1 SLC2A1 SLC43A3 SLC44A1 SLC6A9 SLC7A11 SLC7A2 SLC7A5 SMIM10 SORT1 SOX4 SP110 SPOCK1 SPRY1 SQOR STAMBPL1 STEAP1 STRADB SYNE2 SYTL2 TBC1D4 TCEA1 TCEAL4 TCEAL9 TCF19 TGFB2 TGFBI TGFBR2 TIMP3 TIMP4 TLR4 TMEM45A TMT1A TMTC1 TNC TNFRSF10D TPM1 TPX2 TRAK2 TRIM16 TRNP1 TRPA1 TUBE1 UNC5B VDR VEGFA VLDLR VWA5A WARS1 WWC2 XPOT YARS1 ZFP36 ZFP36L2

Column: mmc1.xlsx-Sheet1-Gene_Symbol
Caption: Multimedia component 1
Genes (7): BNIP3 FKBP5 OMD PIP PSAT1 RUNX2 TNC
